Gene lists read by software from the paper's tables and supplementary files (Rummagene). Names were converted to human gene symbols, whatever the organism studied; row order is not kept.

Genes (402): ABCA1 ABCC2 ABHD13 ABHD5 ACSL3 ADTRP AGL AIM2 AKR1C3 ALCAM ALG10B AMN1 ANGPT1 ANKRA2 ANKRD12 ANKRD22 ANKRD49 ANKRD6 ANXA3 ARG1 ARL13B ARL5B ASNSD1 ASPH ATAD2 ATG5 ATP5MJ ATP8A1 ATP8B4 AZI2 B3GNT5 B4GALT6 BATF2 BCAT1 BCL2A1 BCLAF3 BEND7 BIRC2 BMX BRWD1 BTBD8 C18orf32 C18orf54 C1GALT1 C1GALT1C1 C21orf91 C2orf69 C2orf76 CACNA1E CARD16 CASP5 CAV2 CCDC112 CCDC126 CCDC82 CCDC90B CCPG1 CD177 CDH2 CDK1 CDK5R1 CDKN2B CEACAM1 CENPK CENPQ CEP57 CETN3 CGRRF1 CHAC2 CHML CHMP5 CLDN12 CLEC12B CLEC4D CLK4 CLVS1 CMPK2 CNIH4 COMMD6 COMMD8 COPS2 COX6C COX7B COXFA4 CPA3 CPEB2 CRBN CREM CRISP3 CSGALNACT2 CSTA CTNNAL1 CXCL1 CXCL10 CXCL8 DAAM2 DACH1 DACT1 DCAF4L1 DDX60 DDX60L DEFA4 DHRS9 DIS3 DNAJB4 DNAJC25 DOCK4 DPY19L3 DR1 DSC2 EAF2 ECHDC3 ECT2 EFCAB7 EMC2 ENPP4 EOGT EPSTI1 EREG ERGIC2 ETFRF1 ETV7 EVI2A EXOC8 F5 FAM161A FAM241A FAM8A1 FAS FBXO6 FCGR1A FGF13 FGFR1OP2 FHDC1 FHIP2A G0S2 GALNT14 GBP1 GBP3 GEMIN6 GIN1 GKAP1 GORAB GPR160 GPR180 GRAMD1C GRB10 GSKIP H2AC15 HACD4 HAT1 HDC HEBP2 HECW2 HERC5 HEY1 HMGB2 HOOK1 HORMAD1 HP HPGD HSDL2 HSPA14 IDI1 IFI44 IFI44L IFIT1 IFIT3 IFIT5 IGIP IL18R1 IL18RAP IL1R2 IRAK3 ISG15 ISM1 ITGAV ITGB3BP JAK2 JRKL KANK1 KBTBD3 KBTBD6 KBTBD8 KCTD3 KDM6A KL KLHDC1 KLHL2 KLHL28 KREMEN1 LEPR LIG4 LIN7A LPAR6 LRP11 LRP6 LSM3 LSMEM1 LTN1 LXN LY96 MACIR MAP4K5 MCEMP1 MED21 MED7 MICU2 MICU3 MINDY3 MMP8 MMP9 MOCS1 MON2 MRPL13 MRPS18C MS4A3 MS4A4A MSANTD4 MSRB2 MTARC1 MTHFD2 MTMR6 NAA38 NABP1 NAP1L2 NAT1 NDC80 NDUFB3 NEFL NFYB NME8 NSMCE2 NSUN7 NXT2 ODF2L OLAH ORM1 OSGIN2 OSM OXR1 PARP9 PCNX1 PDCD10 PFDN4 PFKFB2 PGAP1 PGBD2 PGLYRP1 PHF5A PIP4P2 PLAG1 PLOD2 PLSCR1 PNPLA8 POLI POLR3G PPP4R2 PSMC6 PTAR1 PTBP2 PTPN2 PTPRN2 PUS10 PXYLP1 RAB33B RAB39B RADX RANBP6 RASA1 RBM12 RDH14 RFESD RGMB RHEX RHOT1 RNASE2 RNASE3 RPL22L1 RPL26 RPL26L1 RPL7 RPS27L RRAGD RSAD2 RSL24D1 RTKN2 RWDD3 S100A12 S100P SAMD9 SAMSN1 SAR1B SCLT1 SCML1 SCO2 SCOC SCRN3 SEMA3C SENP7 SERPINB2 SERPING1 SGMS1 SGMS2 SKIL SLC22A4 SLC26A8 SLC2A13 SLC35A5 SLC35B3 SLC35F5 SLC37A3 SLC39A8 SLC5A9 SLIRP SLK SLPI SMIM3 SNAPC1 SNRPG SNX16 SNX4 SOCS2 SOCS5 SORCS3 SREK1IP1 ST3GAL6 ST6GALNAC3 ST8SIA4 STXBP3 SULT1B1 SUPT3H SVIP TAF7 TAFA1 TBC1D15 TCFL5 TCN1 TFEC THAP5 THBS1 TIGD1 TIGD7 TMEM165 TMEM170B TMEM200A TMEM252 TMEM65 TMEM70 TMEM71 TMOD2 TMTC1 TNFAIP6 TOGARAM1 TPST1 TRIM2 TRIM6 TRNT1 TRPC1 TTC32 TTC33 TWF1 UQCRQ USP1 USP15 VCPIP1 VCPKMT VNN1 VPS54 VRK2 XRCC4 YOD1 ZC2HC1A ZCCHC10 ZDHHC17 ZFP69 ZFYVE16 ZNF100 ZNF107 ZNF117 ZNF12 ZNF138 ZNF180 ZNF184 ZNF208 ZNF222 ZNF230 ZNF254 ZNF267 ZNF280D ZNF354A ZNF354B ZNF608 ZNF630 ZNF644 ZNF680 ZNF682 ZNF684 ZNF700 ZNF721 ZNF85 ZNF92
Column: Table_2.xlsx-Summary-Gene_symbol

Genes (212): ACTN4 ADAMTSL4 AGER AGPAT1 ALOX5AP ANPEP AP1G2 APOBR ARAF ARAP3 ARHGAP9 ARRB2 ARSA ASAP1 ATF6B ATF7 ATG16L2 ATP6V1F ATXN2L BAZ2A BCKDK BCL3 BMX BRICD5 C1orf162 CAMTA2 CCDC159 CD37 CD3E CD74 CDA CDK5RAP3 CEACAM1 CIDEB CIZ1 CLASRP CLCF1 CLDN15 CLDN9 CLK2 CLSTN3 CNOT3 CREBBP CRTC2 CSF3R CST7 CTDNEP1 CTSA CTSW CX3CR1 CXorf65 DENND1C DENND4B ELF4 EMD ENTPD1 EP300 EVI2B F8A1 FAM117A FAM193B FCER1G FCRL3 FGFBP2 FMNL1 FTL FXYD5 G6PD GDI1 GDPD3 GMIP GNAS GNG5 GPR160 GPR52 GPSM3 GRINA GSTK1 GZMB HCFC1R1 HIGD2A HMGA1 HNRNPCL1 HSPB1 IFITM2 IL2RB IL2RG IRF9 ITGAX KDELR1 KDM6B KLRC3 LAPTM5 LENG8 LILRA6 LILRB2 LPAR2 LPCAT3 LRCH4 LTA MAPK13 MAPK3 MAST3 MBD6 MBOAT7 MED12 MED25 MLLT1 MPL MS4A6E MYADM NBEAL2 NBPF10 NCF1 NCR1 NDOR1 NDUFA3 NHSL2 OR2B6 OR52K1 OR52K2 OR5B21 OSCAR OXA1L OXER1 P2RX1 PABPC1 PABPC1L PACS1 PADI2 PADI4 PATL1 PBX2 PCBP1 PDLIM7 PHF1 PILRA PLB1 PLCB2 PLP2 PNPLA2 POU5F2 PPP1R11 PPP1R18 PRAF2 PRAM1 PRKACA PRKCD PRKD2 PRR14 PRRC2A PRRC2C PSENEN PTOV1 PXN RAB19 RAB7A RAC2 RASGRP4 RCN3 REC8 RGL2 RHOG RIPK3 RNF166 RNF167 RNF44 S100A11 SAMD4B SAP130 SELPLG SEMA4A SF3B4 SFRP2 SH3BGRL3 SHKBP1 SIGLEC7 SIRPB1 SLC9A1 SMARCC2 SP2 SPI1 SPINK8 SRCAP SRRM2 SRRT ST6GALNAC2 STIL TAPBP TGM3 TLR9 TM4SF19 TMC8 TMEM175 TMEM69 TP53I11 TP53INP2 TPP1 TXN2 UBAP2L UBQLN2 UCP2 VAMP2 VPS9D1 WAS WBP2 YBX1 ZFP36 ZFP36L1 ZNF385A ZNF580 ZYX
Column: Table_3.xlsx-Summary-gene_symbol

Paper: PMC11232074
